Paper: PMC6987083
Gene lists read by software from the paper's tables and supplementary files (Rummagene). Names were converted to human gene symbols, whatever the organism studied; row order is not kept.

Column: 12015_2019_Article_9940.nxml--Key_cytokines
Caption: and SHH signaling pathways are known signaling pathways in tooth development (Tables 1 and **2**)  Functions of key cytokines during tooth developmentBMP2BMP4BMP7BMP9FGF8FGF9WNT7bWNT3aSHH
Genes (7): SHH BMP4 BMP2 FGF8 FGF9 BMP7 GDF2
